Paper: PMC4513711
Source: Rummagene, which extracts columns of genes from supplementary tables. Genes are given as human symbols even where the study used another organism, and not in the table's order.

Column: 40035_2015_Article_36.pdf-4-Type
Genes (10): ALS2, ANG, FIG4, FUS, OPTN, SETX, SOD1, SPG11, TARDBP, VAPB

Column: 40035_2015_Article_36.pdf-4-Gene
Genes (11): ANG, ATXN2, FIG4, FUS, OPTN, SETX, SOD1, SPG11, TARDBP, VAPB, VCP

Column: 40035_2015_Article_36.pdf-5-ALS15
Genes (5): CHMP2B, HNRNPA1, MATR3, PFN1, SIGMAR1

Column: 40035_2015_Article_36.pdf-5-UBQLN2
Genes (8): CHCHD10, CHMP2B, ERBB4, HNRNPA1, MATR3, PFN1, SIGMAR1, TBK1
